Paper: PMC6826667
Gene lists read by software from the paper's tables and supplementary files (Rummagene). Names were converted to human gene symbols, whatever the organism studied; row order is not kept.

Column: genes-10-00734.nxml--Cluster_Number
Caption: them into two categories: (1) Flowering time genes (Table 2) and (2) MADS-box genes (**Table 3**)  Cluster number of MADS-box genesC2C3C4C5C6C8C9C10C11
Genes (7): C12orf57, C2, C3, C4A, C5, C6, C9
